Paper: PMC6023309
Gene lists read by software from the paper's tables and supplementary files (Rummagene). Names were converted to human gene symbols, whatever the organism studied; row order is not kept.

Column: jpm-08-00016.nxml--Gene_s
Caption: four and 15 loci in the AA and CAU groups, respectively (Table 5 and **Table 6**)  Loci with multiple SNPs that associate with ΔSBP in the CAU cohort. The dbSNP identifier (ID), description of region, associated gene, chromosome (chr), and position in GRCh37 of the SNP main effects and SNP-age interactions that associated with ΔSBP are indicated by arrowsPADI2RWDD3SRP9, ENAHLOC102723834ARID5AKANSL3FSTL5SORBS2LOC100505921, LOC105375139GLCCI1IZUMO3, ELAVL2GHITM, NRG3ADAM12SPRYD7, KPNA3SPRYD7SLITRK6LOC105370510EXOC5, OTX2EXOC5CTNNBL1, BLCAP
Genes (11): ADAM12 SPRYD7 KANSL3 FSTL5 PADI2 SLITRK6 SORBS2 ARID5A GLCCI1 RWDD3 EXOC5
